Paper: PMC7838273
Gene lists read by software from the paper's tables and supplementary files (Rummagene). Names were converted to human gene symbols, whatever the organism studied; row order is not kept.

Column: 42003_2020_1642_MOESM5_ESM.xlsx-Foglio1-UP
Caption: Previously identified miR-4**2**  Supplementary Data 2
Genes (1730): ZNF883, PRRX2, P2RY8, EFNA5, MAP7D3, HDC, PCDHGA3, FSTL3, MASP1, CELF2, MYOM3, RSPO1, TAL1, NKAPL, CD248, EFEMP2, SLC8A1, PDE4A, CD3E, CCND2, ARHGAP10, CNTN2, PRKG1, GJD3, CSDC2, IRAG2, ARSI, RCAN1, PRCD, FBXO40, CLU, ANKRD1, IL34, CDKN2B, NYNRIN, SUSD2, TFPI, ACTN2, RUNX1T1, KCTD16, CDIN1, S1PR3, ARL10, NAP1L3, TM4SF18, ROBO4, LRRC4, FN1, SSPN, USHBP1, SACS, CYTIP, KCNN3, INSYN2A, LOXL3, RHBDL3, ARHGAP15, VWA5A, GNAL, SNTB1, GRIK3, PRKCQ, PTGER2, MAB21L1, HEPH, HBEGF, PENK, NRXN2, TPSB2, STK26, DRP2, LCN6, NR3C2, PPP1R14A, BTBD19, EYA4, CD79B, ADAMTS10, SLAMF6, EPHA3, ROR1, AFAP1L2, LRRN3, RASL12, STX2, PRUNE2, FBXL7, ALDH1L2, ASIP, C1QL1, RUNX3, TRDN, TRPC1, HMCN1, GFPT2, ARL4A, TCF4, ARHGEF15, BDNF, MARVELD1, ZNF578, P2RX6, MMP17, GPR4, MRC1, PTPRB, TCF7L1, SLCO2B1, AOX1, KLHL4, HAPLN1, MMP14, ECSCR, PLEKHH2, RCAN2, LGI4, RAPGEF4, MYOF, SLC43A3, PDE5A, GADD45B, YPEL4, RDH5, CTTNBP2, KLHL41, RND3, RASGEF1A, TAFA2, KCNQ5, CST7, FBN1, PLAC9, GBP2, CHRNA4, ZNF536, MMP28, ASTN1, GBP4, C11orf87, TLE4, AMOTL2, LY6G6D, LRRC32, MFGE8, DDN, ACSL4, GATM, ADCY5, PALM2AKAP2, ACSS3, CEP126, SNAP25, AMPD1, PNMA8A, NTF3, CD22, MYOC, ZNF423, SLIT2, CCDC158, KIT, IFIT1, SLC2A14, LHFPL6, CFL2, UNC45B, EFEMP1, BMP5, CD8A, SEMA5A, PNMA2, PIPOX, STX11, ZEB1, RAB40AL, MT2A, TBX4, ARHGEF25, LGR6, FKBP7, ITK, CPA3, ATP2B4, AKR1C2, JPH2, IGF2, CAVIN1, PLK2, EPHB1, ST8SIA4, MYOZ1, ZIK1, GPER1, CRIM1, ATP1A2, MYOZ2, NEDD4, CDH17, CD28, ITGB3, MYH2, ABCG2, CD40LG, SORCS2, KIRREL1, SCT, MRAS, GAB3, RGS13, TACR1, TMEM106A, DIXDC1, BTK, GPR173, GABRA5, KIAA1755, PID1, ZNF469, PLEKHG2, WSCD2, FGD5, GPR156, TIMP2, NELL2, F7, SLC9B2, ALKAL1, GAS6, BST1, SLIT3, PLN, NRP2, RIMS3, SUSD5, MUSTN1, CAVIN2, NKG7, C1QTNF1, FAM107A, TSPAN7, CXCL13, BAALC, FRRS1L, KBTBD8, EMILIN3, MAOB, MYADM, PPIC, TNNI3K, NPNT, SOX17, HAAO, IGSF1, CAMK2A, OLFML2B, HGF, ALDH1A2, EMP3, PAPLN, CLEC14A, STON2, TNNT3, CACNA1A, ZNF385D, COL5A2, CCIN, TNFRSF11B, MYH6, DCLK3, EMP1, AQP5, CNTNAP1, ICAM2, BST2, SFRP2, SCARA5, CYP26B1, DES, DTNA, GPM6A, SYNE3, EDIL3, COL5A1, C1S, EBF1, SOX5, EOGT, TPM2, KDR, TGFBI, SLC2A4, HHIPL2, CMTM5, TAF7L, ASB2, AOC3, MMP16, OLFM1, PEAR1, ROCK2, SPON1, ENTPD1, B3GNT7, RNF175, TDRD10, GGTA1, ITIH5, MEIS2, CEND1, C16orf89, GIPC3, SERPINA5, COL13A1, ITGAL, TNNI2, PTN, TSPAN18, CCDC136, TNIK, THSD1, PHYHIPL, GCK, ARHGEF17, CACHD1, GIMAP1, TNS1, LDB3, RBMS3, PPP1R18, HLF, CD44, STUM, CACNA1H, GLI1, PGM5, BMX, ZNF727, CNTFR, PNMA8B, TMEM37, ADH1C, HSPA12B, TRNP1, MXRA5, CDH2, MRO, NRG2, SRRM3, LARGE1, RBMS1, COLEC10, ITGB1BP2, ELAVL3, RND2, CCDC89, TSLP, KCNA7, NIPSNAP3B, CPEB1, RASGRP2, TSHZ3, KCNMA1, SLFN12, DGKG, MYH11, SYNM, FIGN, HES5, COL19A1, CMKLR1, GPM6B, EGR3, SYNDIG1, NR5A2, HPCAL4, ATRNL1, HOXC10, PLCD4, ZBTB47, DMD, PLCG2, SRL, SPRY3, PRNP, UNC5B, GPR153, VIT, TMEM176A, HIF3A, MT1A, MSRB3, ID4, CHN1, VEGFC, KCNF1, FRMD7, RAB9B, C14orf132, FOXO1, SCG5, FXYD1, GSTM5, FGFR4, HOXD13, S1PR2, ADAMTS2, BTNL9, FNDC5, DRD1, ENO2, CHRM2, ZNF804A, FFAR3, CX3CL1, INMT, TNFSF8, EDNRA, LRRTM3, CYP27A1, FILIP1, CLEC9A, ITGA8, NXPH3, FRMD6, CSPG4, LTBP4, PLCL1, AFF2, GFRA2, SIX2, RGS4, PCDHAC2, PPP1R12B, ABCC9, GBP1, LEPR, NYAP1, RCSD1, TMOD4, MEOX2, PTGS1, NCAM1, SH3BGRL, AEBP1, PAPPA, FABP3, ADH1B, NAV2, SIGLEC6, INSYN1, NES, MB21D2, SNCG, ADRA2B, ETS1, CAVIN3, KCNIP1, SCN5A, HTRA3, TAGAP, SHD, PDE7B, IGFBP5, KRT9, NLGN1, DHRS9, BCAT1, PCDHGA2, CCDC88A, PCARE, NR1H4, INHBE, PDE1B, OLFML3, KIAA0408, PRELID2, KIAA1549L, RIN3, JCAD, VSTM2A, HSPB7, CORO1C, PHYHD1, UNC5C, PLK3, EID3, MICU3, TMEM35A, LRFN5, CDK15, ADGRA2, GLT1D1, POU3F1, SCN4A, EGFLAM, LPAR1, TGFB2, PHLDB1, FAT4, MFAP4, WNK1, LOXL2, DLL4, HYCC1, MAP1B, SEMA3E, CYS1, ANKRD35, FOXF1, TLR4, SELP, CCL16, COL5A3, HAS2, PECAM1, AQP1, SPARC, ANO6, COL1A2, SCUBE1, CSRP1, MYH1, BMP4, ADCY3, HHIP, SORBS1, DZIP1, ELANE, EPAS1, GSTM3, COL15A1, LMO3, OLFML2A, SLMAP, COL8A1, ADCY2, ABCG4, EPHA7, CCN5, MT1X, IFI27, FLI1, SEC14L5, AFAP1L1, AXL, CNTN4, OLFML1, CLIP4, MEF2C, KCNH2, CRTAC1, PRRX1, SEMA3G, IL6, CLIC2, KERA, MFAP2, RGS1, CAMK1G, CABP1, DNM3, ESAM, SYT1, ROBO2, LAMB1, DRD5, PRKCB, SEMA3A, POTEF, CALB2, METTL24, SPARCL1, PLA2G4A, ACVRL1, SFXN3, SCIN, MAP3K12, HIGD1B, ABLIM1, ACTA2, RIMS4, TINCR, ALKAL2, ITGA9, REP15, ATP1B2, SERPINB1, TEAD1, DPF3, ISL2, PCOLCE2, IRAK3, BMERB1, C12orf75, FSD2, GPR3, SYT15, MYH7, DUSP6, TBX2, PRSS35, KCNH4, EPB41L2, EMILIN1, BCHE, IP6K3, GRIA3, L3MBTL4, FAM184A, TMEM200C, FBN2, TNMD, PTGIS, DYSF, PLPP3, CHSY3, DNAJB4, NDNF, LPAR5, LYVE1, ANGPTL1, PTH1R, CEMIP, TSPAN11, FLT4, ADAMTS4, LOXL1, NDP, KY, IL21R, BEND5, FGFR1, NLGN3, PTGER3, DUSP19, GLT8D2, RGS22, VAT1L, SH3BGR, AKAP6, KCNE5, TNNT1, FXYD6, ANGPT4, MMP23B, SMPX, TPSG1, NID1, FRZB, CCDC80, APOBEC3C, MCF2, RNASE1, CSF2RA, KLHL10, RGS18, GNG2, KCNA5, FCHSD2, TNXB, FOXI2, SH3PXD2A, TLN1, COL21A1, NODAL, ZNF655, MAMSTR, RSPO2, DNASE1L3, TIE1, CA14, LAYN, MPO, CALHM5, RBP4, TRIM9, GPR161, MYOT, NKD1, IL33R, GSTM2, CDC42EP3, STC1, STOM, P2RY10, LRRC2, OSR1, UGT3A2, GIMAP7, CNN1, NECAB1, GFOD1, SCUBE3, PTEN, ECM1, DZIP1L, CORIN, PLCD3, MEOX1, PMP22, SLC5A7, ABCD2, PCDHB15, FLRT2, NPR1, CFH, ZNF521, CALD1, KCND1, DMRT2, MAN1A1, TCAP, STXBP6, CDKL1, ETV5, RHOJ, COX7A1, NTRK3, LGALS1, RASGRP4, TTBK1, THBS1, LAX1, PRRG1, HVCN1, DPYD, SERPINF1, MYL9, HTR2A, TIMP3, TBXA2R, DNAJB5, KCNJ8, ABI3BP, SVIL, MXRA7, GNAO1, FLNA, MMRN2, GIMAP4, FGF7, GATA5, PRKCA, PRTG, RBM24, CCDC3, CALCRL, SLC6A1, GLIS3, ELN, KATNAL1, CNTN1, KCNQ4, FLNC, RGS6, SBSPON, GADL1, TCAF2, NBL1, SMOC1, ZNF831, RBPMS2, SH3GL3, UGT3A1, STK33, C1QL3, TAMALIN, ADRA1B, MYH7B, PLXDC2, IGFBP7, HIC1, SYPL2, KALRN, SAMSN1, KCTD17, PPP2R2B, SGCE, TRPC6, RHOF, KCNH1, ENPEP, RASGRF1, FAM110D, ITPRIP, SYN1, FRMD3, LHFPL2, CCDC8, KCNMB1, ZNF208, ECM2, CCDC81, PDLIM7, SLC2A3, SV2A, ANK2, PPP1R1C, RFTN2, PRDM6, SYDE1, TINAGL1, GAL3ST4, RASGRF2, SCN2B, WNT2, TNFRSF1B, DIPK2B, CACNG4, C1QTNF9B, MBNL2, FRMPD4, RGN, XAF1, AQP7, AKAP12, DENND2A, F13A1, IL33, RHEX, GJA4, EDNRB, CES1, C8orf48, RAB31, MYL11, OGN, TCEAL5, RIPOR3, S100A6, COL6A1, COL1A1, DOCK3, SETBP1, IGDCC4, SLC35F4, SH2D3C, PDE1C, GNAZ, ARMH4, HPD, HRCT1, PRKAR2B, SULF1, ADRA1D, HSPG2, S100A16, SRGN, DMGDH, TMEM132B, PLBD1, MS4A2, CSF1, GATA6, ADAMTSL4, WIPF1, MATN3, MYLK, EMCN, IL10RA, OLR1, EFHD1, BNC2, PEAK1, NOVA2, SLC1A7, CLIC4, CCL4, EPS8, MATN2, HHATL, KLHL14, UBE2QL1, NRAP, APOBEC2, PAK3, RASSF2, CPNE8, GRIP2, THY1, RTL5, GGT5, ZNF711, PCSK5, ZCCHC24, DACT3, SRD5A2, CLVS2, GABRB2, AKAP19, OPCML, TTN, TPSAB1, SAMD12, MKX, COLEC11, PNMT, PI15, VAMP5, ADRA1A, TCF21, RECK, TMEM119, MYOZ3, MEGF10, OCA2, JAKMIP2, SCRG1, CLEC2B, STAC, MSC, MYCT1, ZNF365, EGR2, BDH2, TUBA1A, FZD7, RARB, SEMA5B, STARD4, SCN7A, ANKRD53, SEMA3D, GPLD1, NEURL1B, STARD8, ITPKA, C1R, ESPNL, SPRY2, YBX2, NOSTRIN, SERPINE1, DBNDD2, TTYH2, NT5E, GRIA1, CD37, C14orf180, RFLNB, ASB5, CMYA5, FUT9, PDLIM1, GAS7, MYL4, SERPINB9, APOBEC3G, CCL5, KCNT2, DPEP2, SH3PXD2B, TMEM132C, SHROOM4, IFI44L, SGCG, GFRA1, FAM153A, ST6GALNAC3, ADGRB3, GZMK, RHOBTB1, SLC2A5, COL4A3, VGLL3, HEYL, MYORG, HAPLN4, TRHDE, ADORA1, CCN1, SLFN11, ACKR1, PPARGC1A, SGCB, NCAM2, ANKRD45, CCDC181, CCDC178, GIMAP8, HOGA1, CDH23, SERP2, GIMAP5, MAP3K20, CAND2, L1TD1, TIPE3, DACT1, FAM20A, SLC24A3, SNAI2, RABGAP1L, GIPC2, JAM2, RBFOX3, TVP23A, COLGALT2, COL3A1, CHMP1B, NMUR1, ADAMTS15, LMOD1, ABCA6, PLEKHA2, TGFBR3, DNM1, CDH20, ADAMTS8, ANTXR2, EHD2, IGF2BP2, ANO4, KIAA1614, FHL3, SYNPO2L, MYO18B, PAMR1, MTCL3, NRCAM, ADAMTS5, KCNB1, XKR5, SLC46A3, RAMP2, FOXL1, EBF3, CASQ2, MAP1A, ADA2, ADAMTS1, LGI3, CCM2L, ELMOD1, NACAD, SCHIP1, EVI2B, GLDN, CERK, MLC1, HSPB2, TLDC2, TENM2, GBP6, LAMA4, MYL2, C3orf70, PLEKHG1, MYOM2, KLHL30, SEMA6D, PTHLH, TSPAN2, MCAM, GPR65, REEP2, HSPB8, DHRS2, KCNT1, COL4A6, SMTN, PRIMA1, ZCCHC18, MMP2, NPR2, NAALAD2, ITSN1, RGS7BP, TNNI1, GPX7, LSAMP, ADAMTSL5, IQSEC3, ECRG4, TMTC1, CRHBP, HRH2, NR4A3, NFASC, ANGPT1, C5orf34, IFFO1, PALLD, GJC1, PPP1R1A, RNF112, FREM2, CD300LG, FLT1, ACAA2, CBLN4, GPR20, PRICKLE1, ZNF516, PLVAP, VSIR, GEM, SAMD9L, DCN, FOSB, CD34, PCDH10, LIPC, KCNAB1, CARD6, PCDH11Y, NTRK2, AMPH, FGF10, EGR1, BMPER, USP2, ADAMTS9, PLTP, CRISPLD2, ELMO1, SPART, PCDHGA12, LRRC70, TMIE, SLC38A5, DOCK11, PNMA1, KNDC1, FABP7, PLAG1, CYP11A1, TRAT1, MEIS1, SSTR2, VCAM1, ADAMTS18, FAM124A, LINGO2, RNF150, SLC10A6, RUSC2, RAB37, GPR183, SACK1D, LONRF3, JAZF1, PDE4C, CYGB, BCL6, SOD3, GYPC, PTCH2, WFIKKN2, JAM3, QSOX1, CPNE5, FBXO17, RBP1, KCNA3, PKNOX2, CD93, MRC2, SLC16A2, MPP2, GPR155, IFI16, PIWIL2, FAM184B, ATOH8, TRO, RAB40A, CASQ1, GSN, CD48, IGSF10, RGL1, TTC28, RYR2, TMEM71, CD200, CAPN6, QSER1, TGFB3, ZCCHC12, CDA, HSPB3, INPP5D, CLEC1A, TMEM108, CIBAR1, GNG11, MYL3, CACNG1, MYOCD, PALD1, UST, S100A4, KCNS2, FOSL1, PYGM, LUM, NAV1, ARHGAP31, LDB2, PLCL2, TBX5, COL4A1, EPB41L3, ASAP1, CLEC3B, CHST3, C1orf54, QPRT, SYT11, CRYAB, ABCA8, GALNT15, COX4I2, CAMK4, ISLR, KIF17, RAB34, EGFL6, TRIM63, TMEM273, OXER1, FST, PLXND1, HPSE2, TAFA1, PYHIN1, RXRG, MAMLD1, HSPB6, DOC2B, CCBE1, PSD, C1QTNF2, ATP1B4, LCP2, GPC3, ATAD1, FAXDC2, RBFOX1, TMEM100, PGR, COL25A1, SHE, CDH5, ANGPTL2, FAR2, NLRP1, ZNF366, SLITRK6, NGF, GSDME, PLSCR4, RASIP1, MSN, ADAMTS19, OSBPL3, CTF1, XPNPEP2, CAP2, CALHM2, GYPE, ST8SIA1, RARRES2, PDCD1LG2, MT1M, C7, CAV2, FEZ1, SMTNL2, FGL2, KLHL33, AFF3, ENPP2, OMD, SHANK1, AVPR1A, STRIP2, WIPF3, COL8A2, DMPK, NREP, UCHL1, COL4A4, DSCAML1, CRTAM, RTP1, DPYSL3, NHSL2, PTX3, PDGFRB, B3GALT2, S1PR1, CCL14, IL7R, MOB3B, KLF12, CHRDL1, SULF2, FHOD3, BCL6B, LEFTY2, PLS3, CTSK, CA12, PALMD, LRRC3B, CCN4, LSMEM2, ACP7, CLIC6, LIPE, TMEM233, MYH3, FOXC2, CHRNA1, COL6A3, CETP, PRKG2, KITLG, TMEM200B, NEGR1, CREB5, PIEZO2, CH25H, DPYSL2, TM6SF1, RUNDC3B, TPM1, F10, TNNC1, RIPOR2, EDA2R, CPED1, TM6SF2, GAB2, ADGRL2, PRELP, TMEM200A, SPRED1, SLC35G2, PLEKHO1, TCEAL7, GLIS1, HEG1, GAPT, EVI2A, PPP1R3C, MAPRE2, ACKR3, GPRC5B, IGFN1, RCOR2, TACC1, ITGA7, LOC728392, KIF26B, DRD2, PPARG, PDE2A, RASAL2, SPOCK3, ARHGAP24, TAGLN, ITGA5, WFDC1, GLRB, IER5, VCL, RYR1, DUSP26, DAAM2, IL6ST, FCN3, ITPRID2, S100A3, PCDH9, FAM163A, CDH11, AHR, PAGE4, MYLK3, SRPX, THBD, SLCO3A1, PGAP4, FHL1, LDAH, ADAMTSL3, PDLIM3, MAMDC2, DPT, P2RX2, PI16, EVC2, ASPA, ASXL3, PRTFDC1, ELF4, EXTL1, DCHS2, GJA5, RFTN1, CAV3, CACNA2D3, TRPM3, SELE, KLF4, SYNPO, SAMD9, MAL, SORCS1, LRCH2, MMP3, CXCR4, OSR2, APOLD1, IGFBP6, CORO2B, EPHA2, HMGCLL1, SYNPO2, RBPMS, FBLN5, PURG, NXPE3, ADGRD1, PCOLCE, ARHGAP23, TWIST2, POPDC2, SGCA, SERPINE2, MYOM1, FBLN2, ADCY4, ACSM5, CD96, ADGRL3, DLK1, GCOM1, CYYR1, DIO3, ANO5, EHHADH, CKM, CA3, LMOD3, REM1, NEXN, GCNT4, ITM2C, CAVIN4, SOCS3, SLC16A4, RGMA, FERMT2, BHMT2, TGFBR2, TSKS, COL4A2, CD69, NOVA1, LRRC17, PDZRN4, FOXD2, RPRM, WNT2B, FXYD5, PROK1, PITX2, IRAG1, GDF10, FAT3, GPRASP1, CYTL1, PLAUR, TNFRSF19, MDFIC, SSC5D, RGS5, FAM124B, ALDH2, ZC4H2, KLHL38, SLC8A3, CCL4L2, MYLK2, GPR34, TGFB1I1, GLIS2, TMEM158, UBXN10, HS3ST3A1, EPCIP, ZNF660, ISL1, GPHA2, KBTBD12, PODN, SLC47A1, DYNC1I1, LRRK2, GPBAR1, ARAP3, MRGPRF, PLPP7, NFATC4, ACTC1, HACD4, NAALADL1, FGF2, GSTM4, ZNF154, ANKRD2, ZNF676, DCHS1, NRK, SOX15, AVPR2, SLC15A3, TMEM47, CTSC, NNAT, EPB41L4A, CPVL, PNCK, COL14A1, PRICKLE2, PRPH2, FGF9, NTRK1, TNNT2, HPGDS, CPT1C, SEMA3C, COL6A2, APOB, ZEB2, IL16, FIBIN, ACTA1, LAMA2, VSTM4, TCEAL2, TRPC4, ANXA6, PTGDS, SAMD14, ADAM19, KLF8, TNC, RBM20, FMNL3, SPEG, FER, EFS, ITM2A, PDGFD, FMO1, ARHGEF6, DKK3, CCDC69, ACTN1, AHNAK2, SLCO2A1, GRK5, P2RY14, HSD11B1, BOC, CXCL12, ARL4D, LMCD1, XIRP1, KCNIP3, ABRA, NIPAL4, BPI, COL16A1, ADRB3, CFD, KANK2, F8, FAM90A1, SLC51B, DDR2, G0S2, CNR1, BEND6, EPHA4, TENT5B, DBX2, FOLR2, CLIP3, FHL5, LTBP1, MT1E, DDIT4L, COL27A1, GALNT13, ADAM33, GNB4, SLC16A7, BDKRB2, KSR1, KCNJ3, TMLHE, C1QTNF7, B4GALT6, NCS1, SERPING1, PREX2, MGAT3, CYP27C1, RGS9, C10orf71, RRAD, TIAM1, B4GALNT1, HPGD, FBLN1, ARHGAP20, IGFBP4, MTTP, CNTNAP4, SCN4B, CNRIP1, PCDH18, MTMR11, SAMD4A, ADGRL4, NHS, COPZ2, TEK, GASK1A, ZFPM2, PRND, MITF, DMC1, SPTB, TRPV2, PGF, HOXA7, ITPR1, STK32B, EYA1, PEAK3, FAM162B, GLI2, TNNC2, A2M, NOG, LRP1B, FILIP1L, FOXF2, HKDC1, CYB5R2, JPH4, GPX8, ARID5A, ST3GAL5, NCAPD3, LCN10, BRINP2, ACOX2, NID2, PRRT4, ACTG2, EMX2, DNAAF9, IGF1, CCDC85A, LRRN4CL, GRID1, PCDH19, SLN, SLC38A4, PTGDR, CCN2, GXYLT2, PDGFRA, DAPP1, MGARP, HRC, CAV1, CKMT2, FAIM2, KLF7, RNF122, PLEKHO2, ST3GAL1, GPIHBP1, ITGA1, SLC16A9, SGCD, PHLDA1, FMN2, SCARA3, C6orf141, DOK5, AP1S2, WWTR1, RTL9, CHST6, MIPEP, PKIG, PDGFC, CLMP, LPP, SEC23A, LGR5, ZNF114, KCNE3, VIM, ADAM22, TACR2, LIMS2, FAM171A2, PTPN21, ADAMTS12, HECTD2, TMEM229A, SFRP1, SPRY1, DLC1, IFIT2, CRYGD, PARM1, PCDHGC5, ASCL4

Column: 42003_2020_1642_MOESM5_ESM.xlsx-Foglio1-DOWN
Caption: Previously identified miR-4**2**  Supplementary Data 2
Genes (236): DLL3, SFN, STEAP4, TEDC2, BARX1, CD163L1, LRRC73, MELK, GRP, PCDH8, OLIG1, SAA4, GRAMD2A, PRAME, CDH7, SPMAP2, MAP6D1, SPTBN2, FASN, H2BC15, HAP1, SLCO1B3, KCNN2, ESPL1, RAB26, TRIM46, EPHA10, GGTLC2, KIF25, PKMYT1, GCNA, PRR7, REXO2, SAMD13, SV2C, ZNF695, F5, PLA2G2F, VSTM2L, DNAH8, ZNF467, ANKRD34B, H2BC26, HES4, GGTLC1, CHGA, ASCL1, PIGR, ASRGL1, CDC45, CIMAP1D, CDR2L, SHROOM1, LRRC75B, SCG2, CALCA, AGMAT, TROAP, APLN, CLDN7, KCNH8, TDO2, B4GALNT4, EDARADD, H2AC25, C2CD4D, MMP12, RHBDL1, NKX2-8, CFAP119, SLC22A16, PCSK6, PTTG1, GTSE1, KCNC2, TMEM45B, RGL2, NOX1, NCAPG, PI3, KLC3, NKAIN1, SAXO2, COL9A2, LRRC31, NR2E1, RAB17, DNPH1, TAC1, ISX, NME1-NME2, CATIP, MNX1, AURKB, SAA2, GRIN1, RTN4R, DLGAP5, CCDC78, GMNN, IL20RA, TNFRSF18, WNK2, TMSB15A, ROPN1, CFAP157, CLEC18C, H2BC17, HS3ST4, FAAP24, SLC5A1, F12, GJB1, ATP10A, UFSP1, TMC5, RDM1, CXCL14, LRG1, DNAJB13, PRR16, SRCIN1, SAA1, CGA, CFTR, SPDYE6, UBE2C, ACER3, TTLL6, GSC, RSPH1, CLDN3, KLK12, LRRC7, CDH4, SYT13, LRGUK, TMEM125, PRSS8, INSL5, SPAG5, S100A2, KRT2, PDSS2, TERT, SLC26A2, TK1, OIP5, PLPP4, CDC25C, TESC, LRRC56, KLHL35, RASSF10, EME1, PDE6A, CASKIN1, ERICH6, ROPN1B, IRX4, BUB1B, SLPI, CDC20, NEK2, RTN1, SLC25A18, SLC7A11, ADGRV1, BEND3, LAMP5, SLC10A4, PRSS27, BIRC5, SPC24, CCDC160, LEAP2, RIBC2, HPN, MAB21L3, PTPRN, PLEKHN1, SUGCT, KRT36, CRISP3, MND1, GGT1, LMTK3, NEIL3, DERL3, RTN4RL1, LMNTD2, CABP4, STX19, RHOV, CARD14, TDRD6, PLK1, FOXB2, ALOX15, C6orf52, PLA2G7, USP43, SPACA4, HOXD1, CDH22, RRM2, UHRF1, EN2, AMHR2, CCNB2, KIF4A, CCDC7, RPL36A, CCNO, TCN1, PTK7, OVOL1, DDTL, PBK, PEX10, PROZ, CLDN8, XDH, BCL2L10, CPB1, ENPP3, C9orf43, EPCAM, RFX6, OPLAH, PLEKHD1, KSR2, RHPN1, CYP27B1, SCNN1B, TMEM63A
